Gene lists read by software from the paper's tables and supplementary files (Rummagene). Names were converted to human gene symbols, whatever the organism studied; row order is not kept.

Genes (10): PCNA TCEAL1 PRMT5 BCL2 XRCC2 E2F2 GAPDH HSF1 MCM2 CDK2
Column: 41419_2025_7843_MOESM2_ESM.docx-2-Proteins

Paper: PMC12271312
